Paper: PMC13398675 (part 2 of 2)
Source: Rummagene, which extracts columns of genes from supplementary tables. Genes are given as human symbols even where the study used another organism, and not in the table's order.

Column: FEB4-16-1563-s004.xlsx-Sheet1-Table_S2_Excel_spreadsheet_listing_CRISPRo_screen_data_genename_pvalue_log2FC_Cell_number_threshold
Genes (2297): TMOD4, MAPK4, AP4E1, STX3, CPNE4, RUMY1, SYT8, MYH1, SVIL, RPL22L1, SLC25A14, CTU1, SFXN1, UGT1A10, BOLA3, GNA15, RBFA, CA1, PLA2G4B, RAB5IF, RPS17, DHTKD1, EPB41L2, TPM1, MICOS10, KIF9, THY1, FRMPD1, IQCN, GRTP1, HEBP2, VWA8, VARS2, TTC19, STX10, AIF1L, TIMMDC1, ARFGEF3, NME9, H2AZ2, LIPT2, DNLZ, IPO8, DIAPH3, MRS2, RARS2, ELOVL7, ALG9, PLA2G4C, TRMT61B, SMARCE1, DCTN6, PTGES2, SDR39U1, IQSEC1, UROS, SYT1, RBM7, WDFY1, COA4, SLC27A3, RGPD5, CDC42SE1, TMEM223, MTHFD1L, NCBP3, KIF6, LDHD, CAV3, EMC9, WFS1, EEFSEC, CPOX, DDR2, GOLT1B, REEP1, CNPY1, NUP155, MRPL24, SLC25A36, RHBDD1, ABCA8, PDHX, CABS1, FYB1, SLC39A4, DNAH10, DDHD1, ANKRD13C, ABHD6, MRPL55, CTTNBP2NL, NIT2, POLG2, MRPL57, APOBEC3G, SLC35H1, DTNB, SH3BP5, RCN2, RGS14, SYT3, EPS8L2, KRT10, DNAH7, DRP2, TOMM40L, RARS1, HMMR, ESYT3, STRAP, KIF17, ODAD2, BTAF1, COX20, TFB2M, RFPL2, ORMDL1, SGIP1, COX7C, SLC25A38, FRMD4B, PITPNM2, ARHGAP32, FAHD1, COPZ1, FRMD7, NCLN, SLC35E1, AP1S2, CXADR, SLC71A1, ZDHHC3, ITGA2, SLC25A45, LYRM7, CDC42EP2, CBX7, ATP8B1, MRPL45, MTRFR, PEX7, CNN1, C3orf52, TMEM41A, SRC, STX8, RPL28, CALU, POM121, SLC13A3, PDLIM2, EPB42, LAX1, RASL12, BCKDHA, GPAA1, AP4S1, KAT8, NDUFAF1, SV2B, RAB21, RER1, SULT1C2, AP4B1, DPP6, COX4I2, STON1, PCK2, EFR3A, C1QBP, MCEE, GJB2, MRPL34, HK3, STIM1, TATDN3, COQ3, GLOD4, COQ7, ABCG1, FGD4, RNF43, LRRC14, SLC25A32, HSH2D, YWHAG, NUP37, SPATA19, VILL, SHROOM3, TEKT2, G3BP2, RPUSD2, SYTL3, NEFM, MYH15, DSC3, MYO1B, CERS5, CTTNBP2, SNAP29, RSU1, PUM3, SYNJ2BP, NUDT5, SNTA1, VPS51, MGME1, KRT4, FAHD2A, PIK3R2, HMGN5, DAZAP2, TCF25, FSCN1, ROMO1, ERAL1, PLBD1, NRCAM, PEX1, ACSM3, B3GALT1, PEX11B, AGPAT1, DYNLT1, GET4, SHISA5, SEC16B, SEC24C, RAD51C, NVL, AS3MT, SYNM, NIPSNAP2, AKAP14, TMEM14C, CES2, PCYT2, EMC6, CYP26B1, SLC30A1, MECR, SLC25A48, POLQ, NKIRAS1, PLGRKT, CYP2S1, HEATR1, SCD5, DDX28, NHP2, PFN3, MRC2, PPL, LPGAT1, RGPD4, SEC24B, SH3GLB2, KIF21B, CACFD1, GFPT2, ARHGEF9, CORO1C, MCOLN3, FAM162A, BCS1L, HOOK3, OSBPL1A, BFAR, HSD3B7, APMAP, CLDN8, COLGALT1, GOSR2, SLC7A10, PPP3CC, DCTN5, HCLS1, ARL11, MRPL21, CPNE1, TMOD2, TTLL1, TMEM117, OAS1, TDO2, PMEPA1, RBP5, MRPL2, TMEM220, STON2, PKP4, DOCK11, SYPL1, PRDX3, PACRG, PKP2, ALDH8A1, APOL3, ZFC3H1, CNIH1, PRF1, GSTT2B, TNIK, DYNLT3, CAPZA1, ACOX3, BLOC1S1, RPP25, KRT17, RGS16, FATE1, AKAP10, QTRT1, NUDT19, VPS52, MTFP1, GTPBP8, REM1, RHOBTB1, MRPL49, SLC25A46, LRRC49, MICAL2, SLC25A51, SLC25A43, SULT2A1, FAR1, MRPL36, HLA-DQB2, RNASEK, SGCE, COA8, PAF1, PNPLA8, WDR44, KIF18B, MRPL48, KRT3, UPK3A, MRPL47, ICE1, CYP4F8, PDE6B, NOC3L, SVEP1, SLC25A31, CCDC92, CHCHD1, BAALC, CYBA, SLC25A24, SYT5, MRPS10, DNALI1, LRRN3, MRPL13, RHOT2, DCAKD, DNAH12, STXBP2, HDDC2, SPATA6, LRRC10, DOCK8, MRPS12, AP3S1, CYP7B1, CHCHD4, PRORP, IST1, UGT1A7, CYP20A1, DOCK10, PIGG, FGD3, MTX1, CDK5RAP1, FASTKD3, PACS1, RIC8B, OCIAD1, YBEY, OPHN1, KRT20, SLC25A2, MYO19, PPM1A, PTPN13, RTN4IP1, PRELID2, FABP9, ARVCF, SCO1, CYP3A5, NIPSNAP3B, PLEKHH1, PRR5-ARHGAP8, DYNLRB2, XPO1, MRRF, KRT2, SNPH, TRMT2B, KLHL30, RAB2A, TBC1D20, SMTN, SH2B2, DUS2, ISYNA1, SKIC3, SSX2IP, SLC61A1, RUFY1, ISCA2, ITM2B, EPCAM, EMC4, TRAK1, ARMC10, ACP5, ARL15, MRPL3, DQX1, TBCEL, DNASE1L1, RASGRP3, DNER, HAP1, MRPS5, ISCA1, MGARP, OXR1, ARHGEF18, TUBAL3, TAMM41, ZFYVE1, ACOXL, DYRK1B, BRDT, ATPAF1, ELOVL5, COX14, DGAT1, MRPL53, PLN, SDHAF2, SMARCC1, NXT1, SPRY1, AP2A2, NDUFB1, CSMD1, TMX2, UTRN, DYNC1I2, UBXN11, PIGB, PITPNM1, CEP170B, RHOF, BCAR3, DSP, CMC2, PKD2L1, SLC25A44, MPC1, NPHP1, USH1G, RAB5C, SRCIN1, IQSEC2, CAPZA2, RAI14, AGPAT5, CPNE2, ATP5F1E, DHX15, ECHDC3, TOMM22, CYP4F11, SLC5A3, N4BP3, MRPL19, NOC4L, KIF19, GRB7, SYN3, SCCPDH, MYL2, MRPS6, AP1G1, TNNT3, PAM16, CRACR2A, LPCAT1, SMCP, SLC27A1, NDUFB11, RPS24, PLIN1, SNX16, SNX27, ADAP2, ST8SIA3, TMEM38B, FAF2, NUP205, ARFGAP2, DMAC2, FRMD4A, OGFOD3, GRID2IP, FMNL3, NDUFAF8, MRM2, MTHFD2L, ACTL7B, CAPRIN2, ARHGEF37, KPNA1, HLA-DQA2, CALB1, ALG10B, BFSP1, GOSR1, SEC23IP, NECAP2, TMEM91, PTCD2, SPRYD7, MSRB2, WDHD1, SLC39A10, DPYSL2, NLN, RASGRP2, DCLK2, ATP5MK, PLCL2, ATR, GDI2, ERLIN1, MRPS15, CLTA, SLC44A1, TUBG2, KRT86, ANK2, SMG8, ENAH, MRPS18C, SLC25A39, ALG1, CHIC1, APOBR, SLC4A10, MYH13, MRPS2, SNUPN, ARHGEF17, DDRGK1, TRIOBP, GPHRA, FERRY3, ACTC1, SPG21, DNAI1, SUPT6H, SLC25A53, DPM1, KCNK3, SMAP1, MTFR2, AAAS, ABCB4, TKT, GJA9, CEP89, EXOC1, MRPS30, CFAP251, FUZ, SPTA1, MYH8, COG1, COMMD10, TJP2, PYCR2, TSPOAP1, TBC1D13, FAR2, MYBPC3, ARID4B, SGCZ, MAT2B, PNPLA4, ANKRD26, TCAIM, RIN2, RERE, YIPF5, ARHGAP10, PEMT, SLC30A3, PRPH, RIPOR3, FARP1, MOBP, DMGDH, IL2RB, RAB4B, CYP2W1, MFF, DBN1, COX7A2, GTPBP3, CBR4, RMND1, RPUSD4, MRPS17, EPB41L3, VPS8, MYBPC1, SYK, MT1E, JMJD7-PLA2G4B, SFXN2, PRKD3, AKR7A2, PPP2R5E, CD302, ALG11, PRUNE1, EPPK1, TIMCC, MCRIP2, SH3GL3, SNTB1, TMX3, TMEM126A, MIEF2, RUBCN, MRPS34, SHROOM2, FASTKD1, KANK2, CADPS, RTP4, BECN1, GTPBP2, AADAC, PPIP5K1, TDRD6, LMOD2, TOMM20L, GPAT3, CYP27A1, RAB22A, CALCOCO1, GGA2, GPD2, ANP32E, GNB3, DDT, WDR19, AP1B1, SDHAF3, ATAD3B, MIX23, DNAH1, SNX2, CDYL, DCSTAMP, IBA57, SGCA, GSDMC, CTPS2, RCN1, SMIM5, SMARCC2, TCHP, PUS1, RIC3, RANGRF, TFB1M, CRY1, BIN2, TRPC1, CISD1, PAQR5, RASA2, CMPK2, CDS2, HHAT, KRT19, FGD6, C14orf119, SEPTIN14, COX18, JAGN1, NKD2, ACBD5, EBAG9, STARD3NL, H4C14, ZCCHC4, ASAH2, RYR2, SPAG6, TRMT1, NAA25, CAPZA3, ERGIC2, TNKS, PDHA1, SEMA4F, KRT84, RGL2, FA2H, MOGAT2, FBLIM1, AOX1, IQSEC3, ITGA3, NUDT13, BBOX1, COBLL1, ESRP2, UBQLN3, TTPA, PDLIM1, TNPO3, NCOA7, YRDC, EZR, HIKESHI, AP3M1, ARRB2, UQCRHL, SYMPK, GATD3, IMP3, ECHDC2, CA8, RTRAF, AKR1B15, NDUFAF3, EXOC6, TRAPPC10, ACSS3, TSEN34, ATP7B, RUSF1, PSD4, H3C3, CLTC, COPB1, JPH4, TDRD7, TMEM65, PCDHGB6, DCAF5, EPHA2, RTN2, KPTN, RIC1, GALNT11, SELENOI, ELOVL1, UHMK1, MCF2L, CCDC88A, ARHGAP8, ACOT11, DHX37, IFT27, SYN2, POLR1G, MRPL43, SLC2A4, ACER3, APOL2, TMEM141, SH3BGRL, ECHDC1, RYK, MICOS13, PDLIM3, C10orf53, RGS12, UNC93B1, PABPC4, SLC38A10, PPM1K, EQTN, TIMM17B, DDX19A, KLC2, SPTBN2, SLC30A6, MTFMT, TWNK, CDC42EP3, ADARB2, DCUN1D5, PYURF, ECI1, INSIG2, SLC9A3, SDF4, TLCD3B, UGT1A4, SYTL5, KRTAP9-3, ATP5PO, COQ4, FTMT, TMED9, NUP43, ACAD9, KRT14, AP2S1, SPAST, GNG4, SLC25A16, FMN1, KRT33B, CLIC1, EMC1, ASZ1, L2HGDH, FAHD2B, RBP2, PDZD11, CSRP1, GOLGA7, WDR20, SELENON, EHD1, ASMTL, ATAD3A, GCKR, GREB1, TEKT3, SLC26A5, HSPA13, EMC7, SELENOT, MAP7, UTP23, NEB, BRI3BP, RALGPS1, TMEM50B, KMO, MYBPC2, DRC4, KIF24, SLC7A14, EFHD1, RHOV, KRT16, GRIPAP1, ASB6, WDR31, EPHB3, MPV17L, MYL4, SYT12, EDF1, FSCN2, WASHC3, PRR5L, CAND1, DUS1L, PDLIM7, CRY2, AGPAT3, LTA4H, CORO2B, PET100, BLID, SEC14L5, DDX1, SLC66A2, RGMB, ETFRF1, MPST, SRGAP3, CMC1, NEFH, KRT76, PIM1, COQ10A, ARMS2, SEC22C, WWP1, SEC22A, NOL8, STAB2, MRPS25, POTEF, ACTN1, ARID4A, STARD4, NIT1, SYNPO2L, EXOC2, IL17RD, GOLGA3, ELMO3, OLAH, PAQR9, RAB1B, MPV17L2, ARL6, SDR42E1, TMSB10, POGLUT1, SDR16C5, PLEKHA2, LETMD1, ABCF2, APOLD1, SFT2D2, FASTKD5, CFAP91, RAB28, KPNA3, UGT2B15, RAP1GAP2, TM4SF1, SFT2D1, DAOA, ANKFY1, DEPP1, NXNL1, SVOP, IPO13, MAIP1, MRPL10, RAB17, ELMOD3, CPNE6, AIM2, KRTAP6-2, RAB36, NAV1, PALM, PTPRA, ABHD8, SRP72, PNO1, RAP2B, PEX5, SDHAF4, RBBP7, FCF1, PARVG, SLC39A7, PTCD3, RCOR3, XPO7, ESPN, LSR, H3C7, ASPNAT, ARHGEF19, RHBG, MRPL58, MRPS14, ACTN4, RND2, NPR3, SLC7A13, UGT2A3, RAPGEF1, ARRB1, WASHC5, SEC13, ATP5MGL, PCBP3, PHAF1, MOS, D2HGDH, TBC1D8B, SPRR1B, MICU1, SLC27A2, SLC25A1, KRT37, ZDHHC9, TRMU, TEX9, NEFL, MRPS23, UGT2B17, ARHGAP44, KRT71, TMBIM6, TMCO1, HSDL2, SERPINB6, PTCD1, FAM241B, POMGNT2, AP4M1, PKP3, RCBTB2, NUP42, AZI2, ARPIN-AP3S2, RAP1GAP, UTP15, TMEM160, TNNI1, TEFM, RAB9B, RRAGC, ACOT12, LMOD1, DNAH3, MRAS, PARVB, RAB31, NUP107, PLLP, SCAMP1, ALG13, KY, RSKR, MRPL1, BLOC1S5, SLIRP, MYLIP, RASL10A, VMP1, SC5D, RASEF, TLDC2, FOLH1, MRPL18, RFT1, HSP90B1, PRR22, MRPL22, SLC35C1, TLE4, CNN2, TMEM176A, POPDC1, NDUFAF6, TEKT5, UPK2, SEC14L1, RAB3A, VPS28, AUH, SEC16A, GUF1, NUDT12, TRAPPC11, TM7SF2, CFAP45, DERL2, MAN1C1, SEC24A, CH25H, RIMS4, TMEM106C, CPSF1, EPB41L4B, KRT24, SLC8A2, SLC22A11, POMT2, RFNG, DNAH17, CYLC1, APBA1, GRAMD4, PTGR3, BCKDHB, C1GALT1, SARM1, EED, ARHGEF15, MYL10, CDKL1, RAB3B, RRAGB, CHD7, SLC15A3, SLITRK2, BSN, UGT1A6, DOCK4, TPM2, NECTIN3, UQCC2, PHYHIPL, DAGLA, PEX3, RBMXL1, HACD3, CCDC183, ITSN2, PNPLA2, HEBP1, VAMP3, ACTN3, TAPBP, MACROD1, RRBP1, RAB11FIP1, TMCO6, ARHGAP24, TNNT1, ORC2, PPAN, CNNM4, KRT15, DPM3, MPIG6B, NIPSNAP3A, CADPS2, NXF1, IPO7, EVPL, CLTCL1, ABHD10, RRP15, SLC25A18, WSB1, APBA3, CDH12, VAPB, DIMT1, RINL, GPAT2, CLEC2L, COA6, NOP16, DOC2A, DUT, BICD2, SNTB2, SULF2, SLC25A41, SSPN, MRM3, ELMO2, ARL6IP5, ADD3, TMTC1, GPX1, SYT4, KIF27, SLC25A37, CERT1, HVCN1, CDKAL1, PEX26, RPP14, MICALL2, COX11, STK4, AP3B1, CASQ2, GFM1, EXD3, MTHFS, CLNS1A, RAB5B, CCDC51, SNRPE, TIMM21, CLSTN2, OPA3, RAMP1, STARD5, PLK1, CAMSAP1, SEC23A, WDR1, RASL11B, GNAL, C2CD5, HNRNPD, EXOG, TAGLN2, GBA2, CDK5RAP3, MARF1, PALLD, GHITM, CPED1, WIPF3, VAPA, CYFIP1, TFR2, RCC1L, EPB41L4A, COPZ2, MRPL39, ELOVL3, SEH1L, GNPAT, ALG3, NEXN, KPNA4, CORO7, ELOVL6, RGL1, TUBA3E, COPG1, SFXN3, NICN1, PTGFRN, RDH10, PP2D1, CPLX3, LMOD3, TMED5, PMFBP1, KIF12, NUBPL, TOMM20, GATB, NDUFA10, ACBD3, GRSF1, RAB4A, NLRX1, ARHGEF4, CGN, MEGF10, SELENBP1, PLRG1, PKD2L2, CAP1, MRPL44, CDKN1A, PXMP2, RAB41, INTS6, FERMT1, ATCAY, RAB34, KRT6C, SLC25A23, PIGX, VAMP7, MPC2, UQCC1, COQ5, STAU1, BRD8, MYL9, RMDN3, COPB2, ALKBH1, AMPH, ODAD3, PCDHGC3, MRPL15, MRPL23, CHCHD5, SREK1, FNBP1L, POGLUT2, ARHGEF38, MTPAP, DNAH6, ZC3H15, NAXD, ARL17A, CDC42EP4, IER3IP1, DARS2, CHMP1A, PPP1R18, HYAL2, TXNRD3, MRPL14, CTU2, MPPE1, MYG1, TTLL3, UBE2T, NRAP, MARCKSL1, EPS15L1, TYR, AP5B1, GPSM3, GGNBP2, ATXN7, BCLAF3, EVL, PKD1L2, GBF1, CISD2, CHPT1, RAP1B, FERMT3, SEC24D, MRPS22, GLT8D1, TNPO1, ATP10D, MYOZ1, COTL1, PPP1R17, WASF2, DYNC2H1, INA, CBY2, RAB13, COX7B2, ACTL8, TMEM109, PARVA, NME1-NME2, EPB41, AGR2, ATP5MJ, SUPT4H1, TMEM70, PDZK1, DGLUCY, TOMM5, NCK2, DENND1A, AP3B2, CNTLN, ERAS, RPL27A, KCNK12, MTG1, ADSL, BMS1, TBC1D24, AP1M1, AGMAT, AP1AR, CD4, PRELID1, MMADHC, C6orf136, PSMA8, PAG1, SLC25A47, FMN2, GATC, MTFR1, SNTG2, TOMM6, SYT14, MTDH, ACTG2, MRPS16, ASAP2, C8orf82, BRK1, SLC25A30, CHMP2B, SF3B1, GCSAM, RAB19, COX17, SLC25A11, MRPL9, CD320, TMEM268, AGTRAP, ETFA, MYL1, LGALS13, GARIN6, ULBP1, GIMAP1, RAB27A, QRSL1, MICAL3, ASPHD2, DNAI2, ACLY, ABHD14A, BTF3, REEP6, TYW1, MYPN, LIN7A, PDILT, IMMT, SLC27A6, ARHGEF16, RESP18, AGK, GLYATL3, FRMPD3, PPP2R5C, EPB41L1, ACTMAP, FDFT1, PERP, AP3M2, CTNNAL1, SEL1L2, SEC31A, OPCML, RANBP3, GCN1, INVS, SYNGR2, ITGB4, AP3S2, PSD, CHPF2, ATP5IF1, SNRPD2, TOR1B, MRPL16, CYP39A1, PID1, VPS35L, EMC2, VCL, PBRM1, HINT3, CDH3, H2BC9, PLIN4, YIF1B, CDC42EP5, SCARF1, ISCU, AMOTL2, SLC50A1, PAQR8, NAPRT, MTRF1, AP2A1, CAP2, SDF2L1, TMSB4Y, FUNDC2, MYO9A, RSAD1, TOMM7, LETM2, PORCN, UGT1A8, CSTF3, BANF1, ARHGEF5, RGPD2, CHTF18, PLEKHG3, SAYSD1, SLC25A42, ARFGAP1, SURF4, GIMAP8, MAN2A2, SDHAF1, MYH6, PET117, METAP1, LAMTOR1, PIGF, TPST2, OXSM, RASSF9, LETM1, PRODH2, SNX4, STX17, BFSP2, DMAC2L, ABHD11, KRT34, MRPS33, ABCC12, ACOT9, PIGL, PTRH1, CWH43, SPTBN4, PIEZO1, TIMM44, FIS1, ARHGEF11, TPT1, TMT1A, PIGY, EXOC4, MT1X, VAV2, MCF2L2, ASXL2, TMEM167B, LYRM2, FHL3, CYP4F22, TRAPPC12, NELFE, RPH3AL, GYS2, ATP6AP1, SLC6A2, DNAL1, MAP6D1, MYOM1, FOXRED2, UCP2, SCD, CHCHD10, POLDIP2, HACL1, C7orf25, SLC27A4, MYO5A, UGT1A5, FRMPD2, SEPSECS, MRPL30, PUS7, CCDC136, ACSM5, RABEP2, HPDL, DAZAP1, SLC30A9, PBXIP1, EBPL, KRT31, SPIRE1, ATP13A3, DPPA2, SEMA6A, HEMK1, CYP27C1, PRXL2A, LGALS12, PFN4, ING3, UXS1, LRRC8B, MAP3K6, WLS, DIRAS2, AP3D1, NHERF1, FHOD3, MYOM2, MALL, ARL14, PIGR, SYT15, HSD17B12, CASQ1, LDB3, RABL2A, MALSU1, IPO4, TMED4, ATP8B2, RALGAPA1, RAB20, MYL5, DOCK6, COX10, ERO1B, HSD17B14, RAPH1, DNAJC25-GNG10, NDUFAF5, PLA2G2F, RABL3, SLC25A19, FRMD1, DCAF12, NOL7, SEC22B, TMEM11, KIF26A, RAPGEF2, NGLY1, SEC23B, PECAM1, SYT17, SRP14, CYP4F12, PPM1M, XRN2, RIN1, RCN3, CHCHD6, RAB26, CCDC90B, COX7A2L, MYBPH, ALKBH4, SYBU, CERCAM, STBD1, ENPP7, PRX, SLC35F5, MTX2, TYROBP, CABP1, GLRX5, MAP1B, AASDH, COXFA4L3, ARAP3, CHD5, COX8C, PAGE2B, DOCK5, RALYL, APBB3, AP1G2, UQCC5, SLC25A35, NCALD, ISOC2, CYB5R2, LIMA1, SYNJ1, KLC4, RIPOR2, YIPF4, REEP5, RPUSD1, CSKMT, NUP188, MAG, UGT1A3, ATAD1, KIF26B, CHCHD2, KIF5A, SSBP1, MIEF1, SLA, NUP160, OXCT1, TNNT2, NAA11, STARD7, ILF3, CPNE3, TACO1, PPA2, VOPP1, GFM2, ADO, HIGD2A, CYP3A43, SPRR2G, MYOZ2, WIPF2, CYP7A1, SLC30A5, NNT, NUBP2, NUDT16L1, CHGB, MYOT, FITM2, SGCB, PPP1R27, STOML1, RTN1, RAB30, TMED1, CD300E, ARHGAP1, CDK4, KGD4, TRPC4, UTY, TOMM70, ERI1, SCARA5, PLD6, ELMOD1, CSRP3, SLC35B1, SYNGR1, MRPL4, RAB33B, DDX19B, IDH3G, KCTD21, MLPH, RIT1, GULP1, MCM10, CFL2, BDH2, PLP2, SEC31B, RND1, SMDT1, RGPD3, EFNA5, AP5S1, SEPTIN8, LTV1, TSGA10, TLN2, PSMD12, PRICKLE4, DISP1, LIN7C, KIAA0319L, KRT9, EMC8, RASAL2, MRPL20, WASF1, PRELID3A, MRPL42, TK2, PSD2, KBTBD7, TLR1, SLC4A1, RAB11FIP3, RGPD6, SYNC, ALG8, KRT13, NDFIP2, PEX13, C1orf21, GDE1, APOL5, SLC35B3, OBI1, MRPS27, SLC35B4, MYADML2, ACSBG2, MYL3, MTIF2, ARHGEF28, HIP1R, TIMM17A, XPO6, LIN7B, MRPS24, RAB11B, NUDT8, PMM2, TMEM143, IFT74, NDUFAF7, MSMO1, FASTKD2, SLC8A3, AKAP6, SLC8B1, FBXO40, SLCO2A1, ARV1, VPS37B, MYOZ3, GPC1, NPHS2, YWHAB, STX11, CHUK, PUS3, VCX3A, LAMP2, SRI, APOL6, MRPL37, MPZL2, HEG1, ENKD1, AWAT1, TECR, TUBB, LRP11, ALG5, GPAM, C15orf62, NPHP4, ETHE1, TUT7, SDCBP2, PLEKHA3, WDR11, STAP1, GYPC, TRIR, PLS1, ARF5, UTS2R, COX6B2, MTIF3, SUGCT, PHTF2, CRIPT, AFG3L2, CSGALNACT1, LRRC26, TAGLN, UCP1, NECAB3, MICALL1, SLC25A34, VIL1, NT5C3B, SULT1A2, PCBD1, MYCBP, GSTO2, TMEM120A, PIGZ, DUSP16, KIFC2, ACOT13, TPD52, NDUFS5, SARDH, EFHD2, RABEPK, NLRP5, MCF2, FIBP, DPM2, ARHGAP21, TMEM132A, FGFRL1, MDN1, VAMP8, UBIAD1, ERC2, TAPBPL, IQCE, STK3, FHDC1, SPAG4, GJA5, ACTR10, DEF8, COQ2, NUDT6, RFK, SNCB, CRLS1, BCO2, AGPS, ECSIT, SFXN4, MAGT1, MCCD1, ANO10, TMEM161A, OSGEPL1, NDUFAF4, PLEKHH2, GHDC, SPTB, RAPGEFL1, FDX2, TRIP10, TUBB8, SPAG9, ACTL7A, TPGS2, CHCHD7, NET1, RAB39B, NUBP1, RNF111, KPNB1, LACTB, DHX30, GNA14, ST3GAL4, MRAP2, PKIG, OXSR1, WIPF1, RAB6B, WRAP53, MYL7, DYNLRB1, CNPY3, PNPT1, VASP, RPUSD3, KRT27, COX16, SNX9, DAAM1, SYNPO, SCO2, DBT, SLC19A1, IFI27, PPOX, ERGIC3, ARHGAP5, ELMO1, TOMM34, ACTR1B, SGCD, PTK2B, PIGT, PAK2, PDSS2, ZDHHC4, RGPD1, CNIH4, UPK3B, PRELID3B, RASD2, TIMM22, PIAS4, SIRT7, MRPL52, NIPSNAP1, PIGV, SPATA18, CERS4, CLINT1, TRIM52, GPC6, DNAH5, ANP32A, DOCK3, OSBPL2, GNGT2, ADD2, PCBD2, AP2B1, SH3D19, F11R, FGD2, ITPR3, DHX32, SLC25A26, BAIAP3, NOA1, SDCBP, ATP2A3, NT5C3A, GNMT, TIMM50, ACBD6, TEX35, ERP27, SPSB3, RGPD8, MVP, DOC2B, PARL, ADIPOR2, CD1B, HINT2, KXD1, APBA2, ZMIZ2, MTRES1, ACTRT1, ACTN2, COA5, MRPL28, LMF2, MTO1, SHROOM4, NME7, RANBP3L, ATL2, LAT2, QTRT2, FRMD8, ARHGEF1, JPH1, SNTG1, NEBL, BAG1, HARS2, RAB2B, AP5M1, ATP1A2, SYNE2, POMT1, TXN2, ARHGAP17, TMED2, CMC4, PEX16, NUP93, ACAP1, EPB41L5, CYP4F3, TRAPPC2L, CYTH1, MYO1G, AHI1, RHOT1, NUDT4, RERGL, MAVS, KIF13B, RHEBL1, CISD3, LYRM4, DHX29, MRPL38, MYO15A, AP1S1, MRPL32, FHOD1, EFNB1, SLC17A7, ALKBH7, STX1B, PRAM1, MRAP, ARL5C, BCAP29, RNASEH1, TBC1D17, C5orf63, RAB40B, TRNT1, HOGA1, TMEM186, LATS1, ABCD3, MRPS7, MOXD1, TIAM2, CCT8, ARMC1, OTUD4, CDV3, SDR9C7, STXBP1, TM9SF3, TRAK2, NME1, LRRC24, MMGT1, CRYM, OXA1L, GNG5, CGNL1, TPGS1, BBS1, COQ10B, ABR, MRPS18A, DGAT2, ACTBL2, CLTB, NABP1, ADTRP, KRT39, CD74, XAF1, MID1IP1, STX1A, PCYOX1, LRAT, NIF3L1, CCDC93, MCU, DEGS2, SYNPR, PITPNC1, NAA15, ACSF2, NRN1, KRT6B, DOP1B, FKRP, UNC13C, MRPL27, SLC25A27, MTX3, RAB27B, RAB6A, AP1M2, CORO1B, MRPL35, GDPD2, ELMOD2, ACOT1, SPRYD4, SYTL2, SHROOM1, AP2M1, NUP50, RIN3, AFG1L, PLEKHH3, CAVIN2, KIF16B, COPE, SNAP25, KIAA2013, LMTK3, CLCNKA, PKP1, PPIG, ZDHHC16, LY75, METTL17, MRPL50, FARP2, SIK2, SCP2, LSP1, MRPS21, THG1L, FSCN3, CCDC191, EMC3, HAX1, PDIA4, THEM5, RAB6C, SLC25A52, FGD5, KRT32, THRSP, PDE12, LUZP1, RGS3, RIOK2, CALD1, GNB1L, MRPL33, THEM4, MLC1, COPG2, UGT2B7, IRGM, PM20D2, KIR3DL1, SURF1, NUP88, ARHGEF3, MCTP1, MICAL1, XPR1, LDAH, LAYN, PCBP2, TIMM23, STX16, TDRKH, PIF1, MRPL17, YARS1, MYL11, RMDN1, MYO1H, KIF25, SLA2, DSG4, COG8, NDUFAB1, ANXA10, RGL3, SULT1A3, REXO2, CLCN5, FRMD3, TNNC1, MTRF1L, TPST1, STXBP3, AP1S3, CHMP1B, PLPPR4, CD48, CHDH, AKAP17A, ACOX2, SLC9B2, TMEM33, ARPC5L, OGDHL, KALRN, SCARA3, NKIRAS2, KIF21A, SLC30A2, KDM4E, RDH16, NAA50, RPL32, MICU2, MCUR1, PEX11A, CHD6, CYB5R4, CFL1, GMPPA, APOBEC1, RERG, SGCG, SRD5A3, HDHD2, CYLC2, TSSK3, TBL1XR1, TMOD1, MRPL12, CYFIP2, SNRPD3, PGS1, MRPL11, TRIT1, TRMT10C, STAR, SLC17A6, BOLA1, PGAP1, ITPRIP, RNF114, PEX14, ADIPOR1, CLIP1, RPL36A, POMGNT1, PDSS1, SYT16, MRPL40, CYP4F2, PRPSAP1, FMNL1, KHK, SERAC1, LGSN, OCIAD2, TGFBRAP1, RIMS3, CDC42EP1, ACTRT2, GORASP1, PFN2, ATXN2, SUMF1, RSAD2, STING1, GIMAP5, LONRF2, CPSF4, SSH3, CYTH4, ABCF1, SRP68, LYRM1, BPIFB2, ARHGAP39, HKDC1, GNB4, LMBR1L, SLC25A3, PLCH2, TMOD3, JPH2, NAT8, STXBP5L, STARD9, MFN1, GIT2, PCP2, TOMM40, STIM2, BAZ1A, ELAC2, OXLD1, REEP2, ACTRT3, FAM20B, SQOR, KBTBD3, TM2D2
